Paper: PMC6992758
Gene lists read by software from the paper's tables and supplementary files (Rummagene). Names were converted to human gene symbols, whatever the organism studied; row order is not kept.

Column: 41598_2020_58448_MOESM2_ESM.xlsx-Overlap_2_gRNAs-1767_common_elements_in_Rep_1_Rep_2_and_Rep_3
Caption: using MAGECK-VISPR software11,12. A complete list of hits can be found in the Supplementary **Data Set**  Supplementary Data Set
Genes (1732): NCAPH, STAT3, FRMPD2, GRAP, SPRR4, SLC24A4, C22orf31, DDX56, TSPYL1, ADAMTS17, FGFBP2, MAMSTR, SPATA22, NXPE1, SLC25A17, CDT1, E2F8, HAGH, GCAT, TCEAL2, HK2, LBX1, KRT75, SLC2A4, SLC27A5, NANS, KCTD9, SLC25A2, ZNF341, ALCAM, ZFYVE21, ISCA1, OSBPL5, TXNDC12, DLGAP5, TINAGL1, CEBPA, COPRS, ANXA10, HS6ST2, RPUSD3, TAX1BP1, TRAM2, COPS3, CABIN1, CADM2, SUMO3, ALKAL1, LRP5, CYP7B1, REN, GTPBP1, IGLON5, DTX3L, NFYA, BOLA2, SLC12A1, STAC, MOK, BARX2, TMA7, CCDC28B, C10orf95, SAR1B, SLC5A2, ERICH6, TES, BCL11B, METTL13, AIP, HCFC1, TARP, OR11H12, SPMIP8, ZBTB7A, IQGAP2, ZNF714, H3C6, POC1B, HTT, ZNF189, AP5Z1, OR2A25, PAGE1, SBSPON, CNGA3, KRTCAP3, WDR93, EPPIN, ZNF506, OTUD1, DCTN5, USP17L20, SP6, DLK2, KIRREL1, OR3A1, PIGF, DAP, EFHC2, ACYP1, ZNF407, GALT, OLFML2B, RALGAPA1, CYP3A7, GALNT15, CCDC39, PDE7A, MBTD1, RHOG, DHRS12, ASB14, RNF126, CBLN4, ANO2, RASIP1, MEIS3, KCNAB1, KRT77, LATS1, ATP5MF, GCNT7, GPATCH8, MIA2, WHRN, ARHGAP26, CUEDC2, FLG2, BIN1, HID1, SH2B1, SRM, RHEBL1, RCC2, DHRS2, GYPA, BBLN, STC2, RABEP2, ATP2B4, ASF1B, HOXD8, MINDY2, POLE4, SPOPL, B3GNT4, UQCRQ, CZIB, CAMK1G, SHARPIN, AMY2B, CD34, RCN2, PTPN2, VWF, PCIF1, IFT20, WNT8B, FLYWCH2, TMEM132C, LIG1, CD79B, UQCC3, ABCD3, LEFTY1, DMD, SNX2, MPLKIP, S1PR5, TRIM49, TERF1, CCDC57, CMC4, ZBTB25, TEX9, SFMBT2, STXBP5L, WNT2B, ORMDL3, SRPK3, FZD7, PCDHGA4, TAFA3, NPRL2, WDR12, MMS19, SMARCA2, MTMR10, CITED4, U2AF1L4, P4HA3, ZDHHC22, TMEM147, CDK20, BICC1, PPP1R9B, DHTKD1, RPGR, CAMK2G, IL21, BAIAP2, PILRA, ERVV-1, SPP1, FIGNL2, ARMC12, CTBP2, MTA2, EIF3G, RAD51AP2, APOF, PACSIN1, CCDC107, TMEM50A, WEE1, CHADL, IRF6, SPATA6, SSTR3, PALD1, RNF144A, FBN3, PIGA, WDR70, KCNN2, CLDN8, BHLHA9, HERC1, IL15RA, DNAJB6, NPIPA2, ACP1, ICAM1, GAGE2D, NKG7, ASTL, LZTR1, NDUFA9, TRAPPC12, CLPX, NR1H3, TMEM210, ZC3H8, CNTN4, NANP, RIOK2, PPIAL4A, USP54, HCN3, MRPS10, TEKTIP1, CNPY1, MAGEA8, PIGY, PCSK2, ATOH8, TRAPPC5, HMX2, GAGE12H, CDKL4, CETN1, PAPOLA, NICN1, CYP2F1, PCDH11X, HNRNPR, CCS, TRIM61, EXOSC7, SH3RF3, CPEB2, FBXO44, CYP51A1, NUBP2, STK17B, SH3BP5L, PLPP7, ACADL, TATDN2, ZNF675, SEM1, NDUFB6, HDLBP, FOXI3, JPH3, TXNIP, TREML1, SERPINI1, SOHLH2, MAN2C1, POLN, ABHD8, H2BC1, USP48, CEP15, CAPRIN2, NUDT13, GSC2, NSMCE2, ABCB11, IGFL4, PTMS, TMEM125, TRIM32, C11orf91, ESRP2, DDN, MAN1A1, GATA6, CNR1, MUC5AC, NHLRC3, SH3YL1, TWSG1, ARHGEF18, ITGB3, ATP6V0E1, CHST11, ZC4H2, GOT1L1, PGLYRP3, CAB39L, NUAK1, TCTN2, GLRA2, NTAQ1, UBAC2, SNRPF, KRTAP3-1, GAGE12I, L3MBTL4, AVPI1, OR2AG1, C2orf72, CRHR1, PTPRU, E2F7, WNT3A, PTGIS, HMBOX1, CD9, GUCA1B, PER1, GLP1R, TP53TG5, C5orf22, PI4KB, WDTC1, TRIM74, LRAT, CYP2A6, HSPA1B, SLC2A8, ZNF28, OR2G2, CEP83, OR6C1, CCDC18, ACTL7B, CRELD2, NRN1, MTHFD1, TRPM8, GPR19, TTLL3, CDH26, TRIM4, IGFBP7, TOMM34, RAB40AL, MTMR8, CHRM1, FAM131A, RNPEP, FAF1, GALNT16, GK5, TMEM171, PAQR7, EDEM1, TIPIN, PLA1A, ARHGEF28, CFP, C5AR2, ECT2, CGN, PAFAH1B3, C11orf98, ATCAY, AP1S2, ZGPAT, FAM53A, TGFB3, PLAUR, CHML, NR2C1, AKAP13, ANXA3, PAGE5, PRSS23, FLCN, HBQ1, CTSG, MT1HL1, PLAC8, SVEP1, RBCK1, P2RY1, KLF5, C8B, ASB18, RFXANK, CDK5R1, KRTAP26-1, DDX46, SLC37A4, KRTAP5-1, AUP1, SYT4, OR9Q2, PARVA, LIPK, HEXD, L3MBTL3, MAN2B2, PSMB3, GRINA, SLC30A9, SLC14A2, HSPA6, TCL1B, BFAR, ZNF587B, CHKA, TIGD1, AASDHPPT, NDUFB2, CADM4, FATE1, SYNE3, CCDC12, SPNS1, PHLDA1, SIK1, ACSBG2, CLVS1, CMTM4, BCL3, NAT2, SLC30A10, AFAP1L2, CRYGS, GRHL1, ACOT4, SLC6A2, PPP3CA, SH3KBP1, SKIDA1, FGF22, CAMSAP3, SPATA24, GARIN3, EXOC5, RPL10A, PDCD1LG2, FNDC4, MFAP4, DCAF4L1, STEEP1, SMARCD3, DPYS, TAGLN2, ULBP2, NDUFB1, PTN, NDUFB11, OR6C76, ATOSA, CFHR5, GABPB1, IQCJ, MND1, LAP3, TGM5, SPEM1, SPICE1, CRTAP, RNF170, HDAC2, LHCGR, DNAH6, ZNF251, ITLN2, FABP2, THY1, ISCA2, RDH16, BTBD3, VMA12, ZNF595, ART3, HOXB9, PIK3CD, BRD8, LDB1, NCCRP1, LDHB, SOD1, RPL12, TMED9, FCGR3B, EPM2AIP1, CCR10, PTS, PCDHA7, AP3M1, TGOLN2, C7orf33, PNMA2, MEIG1, ATAT1, H4C6, PTCD1, MAN1A2, SGCZ, PPBP, GLIPR1, TBC1D31, LYPD4, TTLL4, AOC2, ITCH, ZBTB7C, SUGP2, SPATA18, KLRC1, PRSS56, DYNLT1, GBGT1, MEP1A, FAM25G, EIF2A, TAPBPL, F12, RPE65, TMX2, CACNA1I, TEX55, APOLD1, HRNR, ACSL1, VPS41, TLCD1, CFAP184, LAMB4, TNPO3, SPATA32, SNW1, MAP6D1, CTSL, KRTCAP2, CCL3L3, OR51F1, PYDC1, SLURP1, DTX4, ALKBH6, HMGXB4, BTBD19, OR1L6, KRTAP9-1, ZNF221, PDX1, EDA2R, UNC13B, NTMT2, SNX22, WASF3, ATXN10, SALL3, HSPA1L, FGL2, DSC2, SLC12A7, FAM131C, HS3ST6, CDK5RAP2, TP53BP1, OXLD1, TCEAL5, MTFR2, WDR1, ZNF787, SLC39A14, DRAM2, UBXN1, RCN1, KLF14, CPZ, C6orf58, WBP2NL, OMA1, TIMP1, OR5M9, LARP4, INTS2, CHRNE, SAP130, MGAT1, GNAI2, RAI1, CBR1, MYO18A, OBI1, DOK4, MYO15A, UBD, GPR158, FAM184B, CRX, AGBL4, TIMM23B, METRN, NPTX2, EYA2, PIGC, STAB1, NRXN1, TBX4, ALDH3A2, SLC35A3, SLC4A2, DNAJC24, SNX13, SOX7, UPF3B, SOX3, GARIN6, TMEM191C, RPS2, C18orf54, PHGDH, KRTAP2-4, ATP5MJ, BLM, HMGN1, RASGRP1, ALKBH4, PEX14, EHF, NFXL1, GSDMC, ART4, TNFRSF9, TMEM45A, VXN, PPFIA1, KRTAP4-7, GNAO1, RGL3, TRMT9B, LRP4, RNF133, TMEM248, CBLN1, ABHD14B, PPP2R2D, ALPK1, KCNJ15, FGF12, TMTC2, SNF8, GATA4, DLG4, ASB5, MRPL20, THAP4, TSSK2, BPY2B, RNF222, SF3B2, CYB561A3, VIRMA, GCNT3, DEFB132, TCEANC, CTU1, CEP20, ICE1, EXOSC9, SLFN14, COL9A1, THAP9, PARD3, PRIMPOL, PRM2, SLC35B2, EFCAB6, TOM1L1, DNAJC25, WIZ, ABHD16B, ACMSD, NR6A1, IGFBP4, SDC3, RTN4IP1, FANCG, KIF16B, KRTAP10-10, ANKRD18A, PLXND1, CA9, DBP, ATP1B2, RNF34, POLR1G, EGLN2, MMP27, CPA2, ZBTB20, ELOA, CORO1C, MFAP3, FGD4, FOXA2, BTG4, KRABD1, AMDHD1, C8orf82, RP1, LMCD1, KCNAB2, PLA2G4D, SETSIP, PDE6D, HTR1A, SNX17, MRGBP, VIPR1, IFITM10, POLM, NGEF, CDC42, ATOX1, SIDT1, PRKD3, PIM3, IRS2, B3GALT1, TCTA, PHF10, B4GALT3, TRAP1, EIF2D, DUSP3, KANSL1, PCDHGB5, CDK10, BLTP2, KIF9, LYRM9, TIMP3, TRPC5OS, MOG, VPS72, NUP205, SCGB1A1, ZBED4, AKAP9, NSFL1C, TNFRSF12A, USP17L30, NTRK3, PRAMEF15, GLDC, ZNF697, ACAD9, ANKRD66, SPRR1B, PRTN3, HADH, HMGCR, LARGE2, PRMT7, CNGA2, ROM1, ABCB1, SCO1, C4A, IFNAR2, PLPP1, CFAP90, TNFRSF13C, ANXA8L1, CT47A7, DEFB104B, TRIP10, EMC9, LCE1C, DENND2B, GGACT, TRIM34, BBIP1, PRR22, JAML, DUS3L, NLGN4X, ASCL2, SLPI, H4C11, POGLUT2, CNTN2, INTS7, WTAP, TRMT61B, TDRD9, LRCH1, TEX13A, CILP, DIPK1C, AP4E1, LRRC45, AURKC, SP1, NFYC, MROH5, PSG8, KRT1, TMED10, FDX1, CYB5R3, ZNF266, FRYL, SLC7A6OS, PIGO, HDAC10, DIRAS1, OPCML, EMILIN2, BTNL3, ZFAND1, ZNF684, ATG4B, CD4, CST11, MAP1LC3A, HSCB, TNFRSF4, GPR183, ANO1, IGFALS, SEC14L6, LRRC10B, KRABD3, SLC25A16, DDX55, RPS17, OR10G2, TNFSF12, MAPK6, ACAP1, FRAT2, CES4A, TXNDC2, FGFR4, METTL8, ARL17B, LDLRAD2, ZNF624, ADAMTS18, MYCBPAP, ZNF648, QRFP, KANSL2, BMP15, MACROH2A2, TBC1D24, SUN2, OR1F1, RMDN1, UTP14A, BAZ1B, CXCR3, RCAN3, ADAM20, CR2, ASAH1, OLFM2, PPP1R18, ACYP2, ABI2, PPP1CC, TAS2R46, FAHD1, EOLA2, HHIPL2, NHLRC1, AZGP1, SEC16B, SMIM20, BRPF3, MKX, POFUT1, STATH, HABP2, SNORC, SPMAP1, IER5, OPN1LW, ACVRL1, DENND1B, SEC24B, CDK14, DCAF13, PLAC9, RCL1, ARPC4, ARAP1, ADGRF3, SHISA2, APOBR, PF4, AKAP12, ZNF226, CALY, MAPK15, PEBP4, TCN1, FAM110A, GPR155, ENTPD2, RIN1, LCNL1, KRTAP22-1, ERICH5, GOLGA4, SMAGP, TMSB4Y, CCL11, C1orf210, CIMAP1B, OR6V1, ARL1, SDC2, NRIP2, GRID2, ETF1, STYK1, CCND3, BICDL1, RAB42, DSTYK, ADGRA2, FCN3, XIRP2, SLC17A8, INMT, VSIG8, C11orf87, B4GALT4, ZNF232, POLR3D, SOX4, SCN1A, TNS4, TMEM119, MAP3K3, SETX, FGG, FMOD, OMD, OPN1SW, SPHKAP, KIAA1217, LENG8, CCNL2, SPRYD3, IFT57, MEF2B, ANKRD50, FSTL5, ASIC4, ZNF83, RORC, CIMIP4, TRIM64, PANX2, FZD2, PLS1, FRMD8, RHOC, GLIPR2, SVIP, UTP3, MAN1B1, BEX4, CLDN6, AFG2A, PDF, TBC1D3L, ZDHHC18, H1-0, PFN3, GART, NUDT22, HAPSTR1, GPATCH11, PCBP1, NFE2L3, SH2D7, ZSCAN25, ZBTB48, DEPP1, BIN2, CHRNA3, USP17L29, APOD, PSPN, PDHA1, ANG, SLC2A7, TMC8, HNRNPC, SLC4A8, ARMC9, PRSS33, TMEM151A, NPY4R, GTF2B, MAP9, PLXNA4, SPOCK2, TTC24, BAMBI, RPS7, CMTM2, CIMAP1D, MPND, ZC3H14, FAM171A1, ZNF471, SYDE1, CSF2RB, TPCN2, GJB6, DMWD, TUBB, PPP1CB, PHGR1, RCC1L, ZNF227, GLS, ATP5F1C, LAT, TNFRSF11B, CD8B, CACNA1D, CCDC136, SLC2A3, RCAN2, TTK, CDC5L, RPS4Y1, MYL1, FTMT, MAPK11, OR2T35, LIN54, BCKDK, PMF1-BGLAP, MUC4, CATSPERZ, SCAND1, P3H3, ZSCAN4, ANXA9, UGT1A7, RAB6C, TSPYL6, FAU, SH3GL3, CIPC, SS18L2, MTFP1, NUDT1, COL11A2, COL11A1, ENTREP2, PSMA8, ALDH4A1, IQCF6, TGFBR3L, GABRG2, CDKN2D, ZFP36, CIMIP7, NCF4, GNRHR, KRTAP12-1, RFTN1, TSPAN11, SLC19A3, UBL5, SERTAD1, ZFP57, BRPF1, C3AR1, LPP, BEST2, MIPEP, PECR, CASQ2, TMEM175, OR51L1, TIMM29, CHRDL2, ENTPD4, RAB27B, RNF128, BCL7C, ALG2, MOCS1, NXNL2, PNMA8A, SOD3, HEPACAM2, GSPT2, COL14A1, ASIC5, SOS1, P2RX6, CLNK, MMP20, ATRIP, S100G, CDC42SE1, TIPE2, WDR11, HOXC11, ABHD6, PRSS53, WARS2, CTSV, SNX18, TMEM41A, MRPS35, CEP131, GNAL, TM7SF3, P2RY11, IHH, FRMD1, NDUFB9, RNF139, MAP2K2, SYT1, CYLD, GRHL3, FCGR1A, SH3RF2, OR4K17, SH2D5, FMN2, CD1B, COMMD1, AGPAT3, RARS1, MCF2L2, ZNF177, TNXB, MEX3D, BAD, SLC22A11, SLC25A11, TMEM11, LAMB3, RTN4, GSK3B, CLDND2, TMEM178B, OR52B6, ZNRF4, RNF11, HOXB13, HAUS8, MAGED4B, EHHADH, MYLIP, RPS6KA5, TSSK4, NHEJ1, SLIT1, LDB3, CCR9, QRICH2, OR56A5, ADRA1A, ALKBH2, CAMK1, PPIP5K2, SV2A, TRIM10, H3C11, AHDC1, ZNF432, BTAF1, MRPL50, AGBL2, BACE1, ARHGEF2, C6orf141, DDX5, SHB, KRTAP13-4, C14orf119, CYP2B6, THBS4, YWHAQ, PCDHGA8, HMGA2, DCANP1, BIVM, RPP25, LRRCC1, SERP2, SYNRG, PCDHGB4, RNASEH1, SRBD1, HACE1, ABCC5, STX1B, REC114, ELP4, CD247, ZNF831, LAMTOR2, PYCARD, LILRB1, HMGCL, IL36RN, RPLP0, IL20RB, IL3RA, TRIL, ZNF808, HESX1, SCNN1B, LILRA6, LMO1, IL37, SMIM23, ANKAR, CES3, THAP12, PATE2, EPYC, SLC38A4, CSHL1, DKK1, MGST3, PSG9, ZNF433, UBA7, FSTL4, FBXO34, ABTB2, CLXN, SLC9A5, LYPLA2, CATSPER3, SNX8, PPFIA4, ARHGAP8, POMK, VAX1, ELAC2, MYOT, COL8A1, CRB2, SCARF1, TMEM109, ZNF138, GRAMD2A, GPR75-ASB3, SDR16C5, OR2T12, GATD3, TMEM176A, GTF2H2, PHKG1, LRRC74B, DDX23, SERPINI2, ITGAL, SALL2, GGT1, HPGD, MORN2, LMNTD2, PCDHA11, CCN6, ZNRD2, ZZZ3, IL38, SPRR2F, IFIT1, SH2D1B, ILDR2, NOM1, SIPA1L3, SYT15, FAM220A, KMT2B, CD200R1L, USP17L27, MTSS2, KHDC1L, PROM1, TCL1A, PARP3, OR10AG1, UGT2B28, IL1A, KIF26B, MEPCE, COMMD3, TTC28, TRIM50, COL13A1, CLIC5, KLHL15, DGCR2, TRIAP1, CDH15, NARS1, CTTN, IL10RB, INTS10, EVX2, ASAP3, STAB2, MYOG, HIF3A, GNAI1, NUFIP1, C1QA, BRD1, ASTE1, N4BP2, TBL1X, NAT1, PAPSS2, CEP104, SERPINB8, PAGE4, GRM4, PTGR1, ARHGAP40, DLX4, GLI4, SLC30A3, TNFAIP2, KAT2B, TMEM229B, ANKZF1, RBM10, CAND1, SMIM13, NRDE2, C10orf67, TMEM161A, EIF4E1B, ZNF600, ERICH2, B3GNT8, PEF1, SPATA31D1, GOLGA8B, PACS1, FJX1, PLA2G3, DAO, FBXO32, FABP9, MUC5B, ARHGAP15, TMEM86B, OR51G2, HAP1, CDC42EP1, BLNK, NHLH1, B4GALT1, CDS2, TMEM8B, CSN2, TDRD7, FER1L5, DELE1, GOLGA7B, ARCN1, ZNF222, PLG, MYOZ1, CPXM1, MFF, BRMS1L, JUP, OXT, HEY1, ATP9B, TRIM55, H2BW2, LIN7C, RTN1, IFT43, ASPN, OR2L3, ECEL1, NUP35, TSPAN8, UNC5C, EFCC1, CEP57, GOLM1, PROX1, GIMAP6, KDM7A, CTSA, ECRG4, RUBCNL, ERAS, EVPLL, KRAS, H2BC13, CYTH3, SGMS2, MYO1D, DPCD, UNC80, HS3ST3A1, SLC27A2, NUDT2, PYGO2, KLHL1, ZNF527, SLC36A2, FBRSL1, ARNT, ADGB, ELAVL1, GDAP2, PIERCE1, GNA15, EED, GRIN2B, VGLL1, MAPK9, CIDEB, ODC1, TAS2R20, UNC79, PTGER4, ADAMTSL2, RABGAP1, MTMR2, LUC7L, PITX2, SUPT20HL1, BHLHE23, ATOH7, SPANXB1, NHLRC2, MYSM1, TIMM22, PRMT6, C5orf52, PSD2, COPS6, HNRNPCL1, VTI1A, KCTD6, GGTLC2, TPST1, GDF2, SPI1, CREM, KNOP1, RTCA, CPLX1, HYLS1, STMN4, CFD, CKAP2, OR52B4, CCDC122, SNURF, CXCR2, OR52B2, TSLIG3C, MUC1, NEK6, POLDIP3, SLC10A1, IRAG1, MBP, CABCOCO1, MGAM, CFC1B, UHRF2, FBXW10B, CORO1A, NUP54, HFM1, TMCO6, CATSPER1, HOXD1, PUS10, BTBD9, ARC, FMNL3, GGCX, AGTPBP1, CATSPERH, THUMPD1, PSMA1, TACO1, ZFP62, SLC22A24, NADSYN1, CLPP, GPR15, CCDC40, GALK2, BLOC1S3, SLC17A7, DKK3, PDE4D, RECQL5, FOXE1, OR5T2, SYNPO, MAU2, SMIM2, LCLAT1, PAX6, GAL3ST4, SNAP23, NXPH4, OR13A1, PANX1, PNRC2, SOBP, PHLDB3, ABCB4, MFSD6L, SRMS, SNTB2, GOLGA6L4, RPTOR, BCCIP, DRD2, PI16, RASL11A, TUFM, PSD, PTPRH, INSL3, TLR4, IFT172, TEX261, THOC1, TP53, CYSRT1, THSD4, DNAJC28, ATP10D, PAPPA2, CYB561D2, COL7A1, UCMA, ARSA, GNPTG, PCP4L1, ZNF488, SLC25A13, PRDM10, SEMG2, MSH6, UGT3A2, CLPSL1, OR5J2, GPRASP2, HIF1AN, CEACAM18, REXO1, DAP3, H2AB2, AICDA, KRTAP4-11, ACTR3B, RANBP10, SLIT2, ANGPTL2, PNPLA7, ZNF234, AGTRAP, KRT85, KATNBL1, FBP2, PGBD2, TPBG, EBP, TMPRSS7, SYF2, MYCBP2, CRY2, SLC39A8, L3HYPDH, COG3, PTPRG, E2F4, TMEM37, MROH1, MGST2, RPL39, ANP32B, MGAT4C, TGIF1, ZCWPW2, LNX2, NTRK1, SPHK2, ADAM18, KRTAP4-3, ISG15, XAGE1B, KCNJ14, IL13RA2, SH3BP1, NIPBL, MTOR, KIFC3, EHD3, OR13D1, EIF4E, DNAJB14, KCTD19, ZNF581, TP53INP1, MLST8, BRD2, GUCY1A1, C4B, RCOR2, PPP1R3E, CT45A6, SPIRE2, CHIT1, PDE6G, ACTN1, CDC42EP4, SAMD12, NEU2, WRAP73, SECTM1, APCDD1, CCL25, GNG10, WDR55, LRRC15, SOFU1, P2RY14, TIMM8B, IL1RAPL1, NECTIN4, LAS1L, DCTN1, CIAPIN1, JAM3, HAS1, ELSPBP1, TRIM59, ANKRD28, IGSF9, POLR3H, MAK16, RUFY2, TGM3, PRR20B, COLEC11, ANK3, ACLY, TMEM186, CFAP263, YDJC, ENPP4, GLIS2, PIP4P2, C3orf18, MRPS24, LPAR4, GPC5, PTPN14, HMX3, GPR132, AXL, TPO, SLC22A9, KDELR2, ETS1, HTR1F, ZYG11B, ZCCHC18, TCF24, ADAM15, H3C13, ABCB7, PDZD9, H3C10, HOXA10, EGR4, IFFO1, SLCO1C1, CXCL5, GGTLC1, APBB1IP, TSPYL4

Column: 41598_2020_58448_MOESM2_ESM.xlsx-Overlap_3_gRNAs-48_common_elements_in_Replicate_1_Replicate_2_and_Replicate_3
Caption: using MAGECK-VISPR software11,12. A complete list of hits can be found in the Supplementary **Data Set**  Supplementary Data Set
Genes (47): SUN2, RAI1, ANXA3, POLR1G, ECEL1, TSSK2, ETS1, ASF1B, SPRYD3, E2F8, TCEAL2, HS3ST6, TBL1X, DKK1, ABHD6, PANX1, TMEM86B, WDR1, EVPLL, MAN1A1, GRHL1, GAGE12H, FAM171A1, TEX261, KCTD9, ACP1, ZFAND1, CIAPIN1, PSMA8, SMIM13, NRDE2, KANSL1, ABTB2, NUDT22, IL20RB, PCSK2, TMEM41A, PCDHA7, PPP2R2D, GRHL3, ZBTB7C, OR2G2, PPIP5K2, TAPBPL, KRAS, MAP1LC3A, SVEP1

Column: 41598_2020_58448_MOESM2_ESM.xlsx-HitList-Gene_ID
Caption: using MAGECK-VISPR software11,12. A complete list of hits can be found in the Supplementary **Data Set**  Supplementary Data Set
Genes (943): NDUFB5, HNRNPA2B1, ALKAL1, FSTL4, AP1S2, PPP2R2D, MTCH1, SLC2A3, ARL4D, PCDHB9, PLA2G4D, HMOX1, PRDM9, GTF2I, POLR1G, CPLX3, FAM171A1, MAN2A2, PHGR1, MGAT5B, SLC29A3, CAMK1G, UBQLN3, CLNS1A, BID, ARHGEF2, COG7, TMX2, ZGRF1, AGT, MAGEH1, AKR7A2, SLC13A5, KATNAL2, MAFA, RAP1A, NAGK, FZD4, ZFYVE21, UEVLD, EDNRA, BIRC2, CEP76, G6PC3, TEX261, PLXNB2, ZNF764, SLC6A18, PMAIP1, USP48, RPE65, CCDC74A, NUDT22, ZMYM2, FLI1, TMEM41A, LARGE2, OCIAD1, DNAJC18, NUDT19, ANKRD37, UBE2D1, ILDR2, KLKB1, LETMD1, CLEC11A, NEU2, SULT4A1, LTB4R, KEAP1, TMEM35B, PYCR1, REC114, URB2, NUCB2, TTC9, SACK1F, CIB4, FCHO1, PCNA, KRT75, EIF4EBP1, SMIM13, ARFGAP1, YWHAG, CATSPERE, EIF4A1, KRTAP21-3, SCRT2, PRDM11, USP12, FSCN1, KRT40, CYLD, ZBTB45, LRRC74B, LRRTM3, LAPTM4A, TNFRSF25, PIP4K2C, CSDE1, FGD1, ANKRD65, PIMREG, OR52M1, GOLGA8N, ZNF160, MLIP, MATN4, RHBDD3, COL14A1, FAM177B, VPS4A, ZCWPW1, C1S, ASB16, CEP70, USP3, PSPH, ADAM21, BEX2, PLAU, ZNF721, DDI2, ABHD10, SP3, STEEP1, ASB10, MFSD6L, CSTF1, CHRDL2, TSGA13, GCG, SHFL, ZDHHC17, PCDHA11, GRHL3, SLC9C2, MAN1A1, DIS3, SPON2, ZNF682, CDRT4, FAM234B, KLHL31, KHDC1, MSR1, TMEM132E, TEX13A, RXFP1, USP31, E2F8, MTMR2, PTPRO, ALDH3A1, KLRK1, EPHB2, PIP4P2, PYGO2, SIX4, EYA4, H2AB3, RNASE10, HAPSTR1, MAP2K1, MTFP1, GNA15, S100A5, RAB2A, VIPR1, NDUFC2, SERPIND1, EFHC1, PCARE, MCAM, XAGE2, COLQ, HSPA5, NOL6, PTPN18, FBXO44, PTP4A1, NPY4R, MAGEA3, HHAT, TTC36, SLC6A2, NFAM1, SSX2B, POLE, THBD, EDN3, EPB41, FAM162A, PIK3CA, DNAJB6, TBX15, ZYX, POU2F2, METTL13, TAS1R3, LIPE, BORCS7, BCCIP, FBXO34, SLC12A9, EXOC3L2, PNCK, ZFP14, GLIPR1, MFAP3, NPHS1, CAMK1, KLHDC8B, SHCBP1L, APAF1, IFT20, GCFC2, TAS2R41, SUCLG1, HDAC2, EVPLL, PCDHA7, TGIF2, ZIC1, NLGN4X, GGCX, FCGR3B, GUSB, ZFYVE26, PTPN2, IL1B, KRTAP4-7, FBXL8, EPM2A, RHOT2, SVEP1, PRKAR2B, ZFHX3, GRIN2B, LRAT, TPX2, CABCOCO1, SPHKAP, KANSL2, DNLZ, MUC4, CCR9, MAP1LC3A, CFAP107, MIF4GD, ARHGEF9, TRAF4, C8orf76, PLEKHH2, SH3BP5, KIF19, PAPPA2, SH2D2A, FAM178B, STX16, RUNX1, PWWP2B, ELP4, MROH6, TSPOAP1, CSNK1G2, FBP1, COA8, TCEAL2, GGT1, TXNL4B, MBNL3, ANXA5, SLC66A1, PEX13, PSMA3, INTS11, MRPL35, METTL21A, RASSF5, PF4V1, PPP1R3E, CYP2A7, POTEJ, GNG10, FAM9A, SDC1, IFI44, SPRED2, TTN, RPL23A, DIPK2A, CNGA2, SUGT1, ZNF574, LILRB2, PLEKHG4, HID1, RTCA, LYZL6, ZNF202, OVCH1, FRYL, FNDC4, PRDM15, DLGAP5, AURKC, CCDC102A, ENDOU, PRR23B, WDTC1, RAB26, MTMR3, KCTD9, CBX4, SPRYD4, GABRG3, MASTL, ROPN1B, CXCR6, CCDC185, PLEKHB2, SYTL2, TPO, USP27X, TMEM179B, TMED9, TRIM55, FKBP1B, UTP14A, KCNQ4, DOC2B, MEIS1, TAX1BP1, TMEM92, CTBP2, LCE3D, TCF21, BRDT, S100A12, TPCN2, HSH2D, FMN1, PGAP6, KIF9, CDH15, FNDC5, MROH1, HSPG2, HOMEZ, COX10, ALG11, EOLA2, UMODL1, MS4A13, HSBP1L1, PPP6R1, ERCC5, TNFRSF12A, HCRT, ANKRD44, SDC2, DHRS2, GNG11, PRR15, UNC79, ZDHHC5, ACTRT3, NUTM1, KRTAP4-11, NADSYN1, MMGT1, APEH, LUZP2, ARHGEF19, TSPYL5, ZC4H2, SGSM3, ZNF133, C8orf44-SGK3, PYCARD, NAMPT, BNIP2, H3C10, TIGD1, DNAH2, RPL5, MYH2, MRGPRF, ZFP36, SLC35B2, PAICS, CFAP96, MGAT4C, CD58, LIAT1, NDUFB11, UQCRB, ECRG4, DHCR7, PHYHIP, ZFAT, ZNF845, FAHD1, LAS1L, SLC16A11, IKBKE, RNF40, UGT1A8, SLC16A5, NHLH1, CDH26, H3C4, CCL5, OR4M1, CEP57, GOLGA8R, TOLLIP, TESK2, HYAL2, UGT1A4, CALCB, CLDN11, NLRP13, ABTB2, TBC1D13, DSTYK, RAI1, CHKA, GPR19, NEDD8, PDE1B, RAET1G, RBM18, NOSIP, KRTAP26-1, CYTH3, CGAS, ERICH6, RELT, BMS1, SEC11A, DAG1, CCNO, CLEC17A, ORM2, KRT6C, SMARCD1, SYT4, PANX1, MYSM1, TDRD9, ZNF831, EPPIN-WFDC6, PYM1, ITGBL1, KTI12, RPS26, ISG20L2, PTPRU, ZNF575, RPL27, TM4SF1, MAEA, GFM2, NCAPD3, SUMO3, ITPR3, MFF, PHF7, ELAVL1, CXCL13, CYP4F8, KPNA7, SLC36A3, EMSY, FOXJ3, HOXD11, ACTR3B, CHCHD2, LY6H, TMEM86B, PRPSAP2, RPS6KA5, TAPBPL, NOTCH3, NT5C1A, ENO3, UNC119, SOX12, TIGIT, MS4A6E, NXPH4, LY75-CD302, B4GALT7, RALB, AZGP1, TBCB, ORC4, FAM221A, UCHL1, SLC9C1, SLC7A2, MAP2K2, DOK6, CKMT2, GATD3, EME2, DOCK9, DKK4, CNOT6L, EXOC3, FAAP100, SNTG1, FLNB, PPP3R1, MPHOSPH6, UNC5CL, C17orf107, ADAM15, PHKG1, OR11H2, KRTAP5-5, TMEM128, LDHB, SEC14L2, PITX3, NUP214, PSMA8, PSMD7, CCL25, KRTAP2-3, SUMF2, AUH, REXO2, LGALS3, TEX29, VGLL2, DOK4, SPIN2A, ARNT2, NUDT2, ZNF251, TNFSF12, PEG3, ADGRF1, NEK5, PHLDA1, ADAMTSL2, MPV17L, UNC45B, CLPSL2, LAT, SMAD2, PPM1B, PPHLN1, ENAH, CABIN1, THSD4, LDB1, ZNF669, IFT43, PCF11, KRTAP9-8, ACOT4, RAVER1, PPFIA4, ROBO4, CDC42EP5, JADE2, HOXC11, CNDP2, ZFR2, ERF, ITPRIPL2, PREX1, GARIN3, SGCB, UBE2W, SLC30A10, SPPL2C, AGBL4, NLRP11, ZFAND2A, TMEM116, TUBA1B, THG1L, CERKL, UQCRC1, ID2, KHK, PRSS53, CADM2, ABHD6, DNAH6, WDR37, FRG2B, USP53, PIGF, SOX8, SCRN2, SCARA5, STRIP1, MND1, CFAP70, BAZ1B, ARSA, ELF3, SLC31A2, ABCA4, ISCA2, BTBD19, CMTM2, ASB3, GOLGA7B, YIF1B, KRT13, POLE4, LPAR6, MUC13, LTBP4, MTCP1, CPXM2, C10orf95, BGLAP, BICDL1, ZNF317, B3GALT1, NUP160, CPAP, AGMO, CPNE5, OR10Q1, IL17REL, H2BC17, KRTAP9-1, MRPL23, F2R, PTPN3, FBXO2, ASB7, CD320, SSX1, CCNG2, ZNF229, PDS5A, SLC35G1, TSPYL1, ZCCHC14, CFP, MAP1LC3B, ALDH1A2, MED13, FADS6, PLXDC2, TGFBR3L, CDS1, HTT, CABP7, RP1L1, CCAR2, ERLIN1, AMMECR1, RAB42, PSMC6, ARMH4, KCNH4, MYH15, TTBK1, SMCO3, ZNF467, EDEM1, CASP10, ZNF662, KRTAP7-1, IMPG2, HCST, PACS2, POLA1, KAT2B, KIZ, HAL, TACO1, SHANK1, YWHAE, SEMA6B, ERAS, KCNIP1, ZNF785, KCNK15, GRM2, TRIM74, USP29, DYNC1H1, PIBF1, DEFB114, RTRAF, C2CD4B, CXorf51A, CHADL, MCM6, PDE3B, KNTC1, CRYGD, WDR41, IRS2, WIPF1, TAF1L, SREBF2, MPLKIP, MDH2, PITHD1, SNX31, SRD5A3, FZD7, PSPN, FOXC2, ICMT, TNIP3, BAX, RC3H1, DGKG, RMDN1, POLR3H, LRRC47, COX4I1, PATE3, MAGOHB, CTSS, TFAP2E, PPA1, TRIM21, AP2A1, CIMIP4, TMC4, SMIM2, FER1L5, AACS, TMEM158, MICU1, BLTP3B, RASL11B, SAA2-SAA4, GAGE2D, ARHGEF11, ZNF595, L3MBTL3, TMEM126A, ATP13A4, PPIAL4A, SEMA6D, AIG1, AP2M1, FOXI3, PRAMEF12, TMTC1, COL6A6, LIG1, SPDYE2B, DCDC2, SUFU, PDHA1, SOX7, GOT1L1, KCNAB1, UGGT2, CD24, BARX2, KLB, NIM1K, NTF3, IGSF1, HMOX2, S100A3, SERPINB11, AADACL2, ERVFRD-1, NTMT1, TMEM267, TSLIG1, ABHD16B, RBM42, GNRH1, GABRB3, TLX3, ITGAL, CYP2D6, GRIN1, PLS1, HELB, CYP4F2, SPNS1, GBX1, GMEB1, MCM3AP, SALL4, APLNR, TGIF2LX, NPY, ERVMER34-1, CYP4A22, SOBP, PNLIPRP2, TMA7, CIAPIN1, TOMM40, SLC25A32, PAPSS2, BTNL3, TTC28, ZNF536, GAS6, NDUFS1, RSL24D1, BICC1, MEF2B, GALNT16, KRABD1, SERPINA3, NRIP3, SIGLEC9, TSPAN11, FAM20A, MAD2L1BP, SH3D19, PROZ, CNNM3, SMIM10, IYD, NHEJ1, TMEM156, GPC3, PGR, MAD1L1, IFFO1, CT47A7, MVK, ZNF341, ACP1, EPPIN, CNTN2, LUZP4, MRPL12, HIF3A, CCL19, NKG7, P3H3, HDGFL2, MED9, IFT57, MRPL21, NAT1, DYNLRB2, LAMTOR1, BTBD6, APOO, ZNF365, ARFGAP3, BAMBI, AICDA, CAMTA2, TRAPPC2, SPR, FEV, BIN2, CLMP, CCL3L3, LAMC3, DARS2, RERG, BLOC1S3, FGF22, CFAP276, UBASH3A, ECEL1, NPC1, PRR32, FRMD1, AGFG2, ZNF462, EIF2D, ADIG, GSPT1, RCE1, LRRFIP2, PRAMEF8, CHD6, SEC24B, ARID4A, NIPBL, NSMAF, EDNRB, HM13, APLP1, C10orf71, CREB3, SLC17A7, LRRC10B, SCFD2, ACVR1C, MROH5, SPINK1, SLC8A2, DIRAS1, NR2C1, MSANTD1, DNAJC30, ZNF185, KYAT1, PTMS, MAML2, TCL1A, LCE4A, NIBAN2, RNF11, PFKFB1, CD244, ZNF230, OR10H1, PLEKHO2, TNFRSF11B, STAB2, TLDC2, POLB, HAUS8, INHA, MRPL43, SLPI, CIMIP2C, PPIP5K2, TRIT1, LMCD1, SLCO1B1, PNISR, THAP9, MAGED4, OAS2, CLEC3A, SUCO, ZNF823, FOXO6, H4C13
